Paper: PMC10692032
Gene lists read by software from the paper's tables and supplementary files (Rummagene). Names were converted to human gene symbols, whatever the organism studied; row order is not kept.

Column: 43032_2023_1287_MOESM2_ESM.xlsx-Online_Resource_2-Gene
Caption: biomarkers of prematurity. Candidate gene studies have identified over 750 SNPs within more than **2**  ESM 2
Genes (223): TLR2, AGAP1, ERG, PLAUR, TGFB1, PTGS1, NFKBIE, COL4A1, CPNE4, FN1, PPARG, DUSP16, VRK2, THPO, IL4R, EDN2, TIMP3, MMP9, MTHFD1, HSPA1B, IL10RA, AGTR1, IL10RB, DEFB1, ALOX5AP, C4BPA, COL1A1, NAT1, PLG, TREM1, PTGER3, PLA2G4A, IGF2R, KCNN4, CCR2, CR1, SKA2, FSHR, RASD2, COMT, SLC6A4, SERPINC1, FHIT, TLR1, HTR2A, AKAP10, NR3C2, MMP19, CGA, SERPINE1, IL18, IL16, ALOX5, TIMP1, MICA, GNB3, SLC23A2, PTGES2, PGRMC1, MMP2, KIR3DL2, IL1RAP, VWF, LTA, TNF, IGF1, IL6, PER3, HSPG2, F5, NPR1, EPHX1, DHFR, THBD, IL5, FGF1, COL4A3, HLA-DRB1, IL10, ICAM1, AP3M2, SLC23A1, NPAS3, COL5A2, PTGER1, PTGFR, TCN2, TIRAP, AR, TLR7, THBS4, IL12A, CRHR1, FGF4, CCL2, CETP, PON1, HSD11B1, GC, GSTP1, CSF1, FADS2, MMP3, LEP, EPHX2, TFPI, COL4A5, VEGFC, SHMT1, PAX9, MBL2, SLC35B2, WWOX, KL, HLA-DRA, FLT1, SELE, PLAT, IL2RB, VEGFA, UGT1A1, PTPN11, IL2RA, SELENOS, TIMP4, IL18BP, LPL, IFNGR2, F7, IL1RN, PLA2G4C, LMO1, HSPA14, ADGRE1, TNFRSF1A, F3, ADH1B, IL23R, IL1R2, PTGER2, PTGS2, CTLA4, RHOBTB3, HLA-DQA1, MMP8, ADRB2, LTF, IGF1R, TNR, TNFRSF1B, NR3C1, PON2, HSD17B7, IGF2, CRH, VDR, CBY1, NFKBIB, ANG, FAS, HLA-C, RLN2, MMP10, MMP16, PRKCA, CRHBP, CYP2D6, PGRMC2, TSHR, CBS, KCNN3, TEX12, PGR, COL3A1, TERT, PTPRD, LPA, IL6R, SERPINH1, F2R, TLR4, NFKB1, ACE, IL13, NOS3, LIPC, IFNGR1, GABRG3, AGT, IL4, IL15, SPPL2C, COL4A2, MTRR, PAFAH1B1, LRP2, MTHFR, REN, SCNN1A, NOS2, TIMP2, TBXAS1, F10, COL4A4, NFKBIA, LDB2, IL2, COL1A2, ELN, IRS1, F2, MMP1, PLA2G4D, CYP19A1, CRHR2, NOD2, IL1R1, NPPA, PTGES, HSPA6, VCAN, CCHCR1, COL5A1

Column: 43032_2023_1287_MOESM3_ESM.xlsx-Online_Resource_3-Gene_Nearest_Gene_s
Caption: An overview of the GWAS discussed in this review is provided in Table **3**  ESM 3
Genes (31): SPATA6, TET3, MYOCD, GDAP1, FAF1, KCNAB1, TCEA2, EBF1, LEKR1, TFAP4, DNAJB8, RAP2C, HIVEP3, LRP5, WNT4, KDR, AGTR2, ADCY5, RUVBL1, LPP, LSM3, NT5DC4, EEFSEC, FBXO32, HAND2, HLA-DQA1, IL1A, COL27A1, ZBTB38, MRPS22, CKAP2L
